Paper: PMC9877195
Gene lists read by software from the paper's tables and supplementary files (Rummagene). Names were converted to human gene symbols, whatever the organism studied; row order is not kept.

Column: v1.xml-Table_1-Apoptosis-related_genesa
Genes (12): CASP6, CASP12, CASP5, CASP10, CASP3, CASP9, CASP14, CASP2, CASP1, CASP4, CASP8, CASP7
